Gene lists read by software from the paper's tables and supplementary files (Rummagene). Names were converted to human gene symbols, whatever the organism studied; row order is not kept.

Genes (5): PPP1R12C, B2M, EEF2, PGK1, NCOR2
Column: mmc3.docx-0-Site

Paper: PMC11082256
